Paper: PMC4404815
Gene lists read by software from the paper's tables and supplementary files (Rummagene). Names were converted to human gene symbols, whatever the organism studied; row order is not kept.

Column: koni-04-e976052.nxml--Unnamed_0
Genes (5): NRAS BRAF TP53 KRAS PIK3CA
